Paper: PMC12139697
Source: Rummagene, which extracts columns of genes from supplementary tables. Genes are given as human symbols even where the study used another organism, and not in the table's order.

Column: JRE-60-380-s001.docx-1-1
Genes (19): IL36RN, IL33R, IL18R1, IL1A, IL33, IL18, IL36B, IL36A, IL36R, IL1RAPL2, IL1R1, IL38, IL18RAP, IL1RAPL1, SIGIRR, IL18BP, IL37, IL1RAP, IL1R2
